Gene lists read by software from the paper's tables and supplementary files (Rummagene). Names were converted to human gene symbols, whatever the organism studied; row order is not kept.

Genes (7): ZNF517 ZFPM1 ERCC2 KRTAP4-8 MUC2 LRTM3 KRTAP4-11
Column: 12859_2024_5707_MOESM1_ESM.pdf-0-Unnamed_0

Genes (5): DNAH9 NRAS BRAF TG HRAS
Column: 12859_2024_5707_MOESM4_ESM.xlsx-THCA-Genes

Genes (11): U2AF1 RUNX1 CEBPA IDH2 TET2 IDH1 FLT3 DNMT3A NPM1 TP53 NRAS
Column: 12859_2024_5707_MOESM4_ESM.xlsx-LAML-Genes

Genes (5): CDH1 TP53 GATA3 PIK3CA MAP3K1
Column: 12859_2024_5707_MOESM4_ESM.xlsx-BRCA-Genes

Genes (5): EGFR IDH1 PIK3R1 PTEN TP53
Column: 12859_2024_5707_MOESM4_ESM.xlsx-GBM-Genes

Genes (14): FAT1 USH2A PIK3CA EP300 CASP8 PCLO CSMD3 TP53 SYNE1 NOTCH1 HRAS PKHD1L1 RYR2 LRP1B
Column: 12859_2024_5707_MOESM4_ESM.xlsx-HNSC-Genes

Genes (14): ARID1A TP53 ATM EP300 MACF1 ELF3 KMT2D FGFR3 PIK3CA RB1 ERCC2 SYNE1 KMT2C KDM6A
Column: 12859_2024_5707_MOESM4_ESM.xlsx-BLCA-Genes

Genes (23): SPTA1 EGFR KRAS PAPPA2 CSMD1 ZFHX4 SI XIRP2 TP53 LRP1B CDH10 PCDH15 FAT3 NAV3 USH2A COL11A1 MUC16 KEAP1 RYR2 FLG CSMD3 STK11 MYH8
Column: 12859_2024_5707_MOESM4_ESM.xlsx-LUAD-Genes

Genes (21): LRP1B NFE2L2 TP53 RYR3 SPTA1 SPHKAP DNAH5 DNAH11 SYNE1 RYR2 COL11A1 KEAP1 USH2A ZFHX4 MUC16 DNAH8 DNAH9 MYH2 COL22A1 CSMD3 SI
Column: 12859_2024_5707_MOESM4_ESM.xlsx-LUSC-Genes

Genes (8): KDM5C SETD2 PBRM1 DNAH9 VHL MTOR BAP1 MUC4
Column: 12859_2024_5707_MOESM4_ESM.xlsx-KIRC-Genes

Genes (7): MUC4 MUC2 PABPC1 FRG1 TP53 PTEN MUC6
Column: 12859_2024_5707_MOESM4_ESM.xlsx-KICH-Genes

Genes (57): FLG2 FLG ASXL3 COL7A1 COL21A1 DNAH11 CSMD3 HYDIN DSCAM FAM135B STXBP5L TPTE COL22A1 DNAH8 PAPPA2 COL3A1 THSD7B CSMD1 ADGRV1 MGAM MYH4 RP1 PCLO DMBT1 TP53 PKHD1L1 SPHKAP LRP2 TLL1 CNTN5 MUC17 APOB SI DNAH5 UNC13C PCDH15 LRP1B DNAH7 PRB2 MYH2 FAT3 MROH2B CSMD2 DNAH9 COL4A5 BRAF FAT4 COL5A2 ADAMTS20 DNAH3 USH2A COL4A4 COL4A3 MUC16 ANK3 XIRP2 NRAS
Column: 12859_2024_5707_MOESM4_ESM.xlsx-SKCM-Genes

Genes (5): FOXA1 SYNE1 TP53 SPOP ANKRD36C
Column: 12859_2024_5707_MOESM4_ESM.xlsx-PRAD-Genes

Genes (19): MDN1 DNAH5 PIK3CA LRP1B SMAD4 FBXW7 POLE KRAS NRAS DMD FAT4 ASPM TP53 SYNE1 RYR3 ACVR2A ATM APC ASCC3
Column: 12859_2024_5707_MOESM4_ESM.xlsx-COAD-Genes

Genes (28): LRP1B ATM DNAH5 NRAS LRP2 FAT2 AHNAK2 VPS13C TP53 LRBA BRCA2 SYNE1 HMCN1 VPS13B LRP6 TRPM6 FBXW7 KRAS PIK3CA DNAH10 NEB APC MAP3K21 PKHD1 PZP SMAD4 UTRN KIF5B
Column: 12859_2024_5707_MOESM4_ESM.xlsx-READ-Genes

Genes (27): TRRAP MUC16 RNF43 KMT2C KRAS PGM5 CSMD1 ARID1A CDH1 ERBB4 DNAH7 HMCN1 PCLO KRT75 SPTA1 HLA-B ACVR2A PIK3CA MAP2K7 RYR2 DNAH5 FAT4 BRD8 CSMD3 LRP1B SYNE1 TP53
Column: 12859_2024_5707_MOESM4_ESM.xlsx-STAD-Genes

Genes (41): DST BRCA2 ABCA13 LRP2 SACS PCLO CMYA5 MACF1 FAT4 DNAH9 PTEN NBEA SI PIK3R1 CHD4 ASPM USH2A DMD ATM CTCF CSMD3 TAF1 CTNNB1 APOB RYR2 DNAH10 DNAH8 DNAH5 ZFHX3 PIK3CA SYNE1 TP53 DNAH7 MDN1 KRAS LAMA2 FAT1 PPP2R1A MYH2 ARID1A NEB
Column: 12859_2024_5707_MOESM4_ESM.xlsx-UCEC-Genes

Genes (18): TPO RGS9BP ZFPM1 TMEM247 OBSCN GPRIN2 TP53 MUC4 SALL3 LRIG1 RINL IDUA CTNNB1 GLTPD2 ZNF517 ZNF598 ERCC2 MUC2
Column: 12859_2024_5707_MOESM4_ESM.xlsx-ACC-Genes

Genes (15): FLG EP300 HLA-A HLA-B NFE2L2 KMT2D POLQ FBXW7 MAPK1 PIK3CA ADGRV1 PTEN ARID1A KMT2C MUC4
Column: 12859_2024_5707_MOESM4_ESM.xlsx-CESC-Genes

Genes (16): PAXIP1 POLE MUC4 TP53 DNAH5 KIF1B ATM FTH1 PKHD1L1 CAD BAP1 FRG1 PBRM1 ANKRD36C KMT2C IDH1
Column: 12859_2024_5707_MOESM4_ESM.xlsx-CHOL-Genes

Genes (6): RYR3 DNAH5 TP53 DNAH9 NFE2L2 SYNE1
Column: 12859_2024_5707_MOESM4_ESM.xlsx-ESCA-Genes

Genes (7): MET CUL3 MUC4 BAP1 SMARCA4 KMT2C NFE2L2
Column: 12859_2024_5707_MOESM4_ESM.xlsx-KIRP-Genes

Genes (5): ALB CTNNB1 RYR2 APOB TP53
Column: 12859_2024_5707_MOESM4_ESM.xlsx-LIHC-Genes

Genes (5): SCN2A ATRX PCLO CSMD3 TP53
Column: 12859_2024_5707_MOESM4_ESM.xlsx-SARC-Genes

Genes (5): MUC4 KIT MUC2 KRAS NRAS
Column: 12859_2024_5707_MOESM4_ESM.xlsx-TGCT-Genes

Genes (8): PPP2R1A CHD4 PIK3CA LRP1B SI TP53 PTEN FBXW7
Column: 12859_2024_5707_MOESM4_ESM.xlsx-UCS-Genes

Genes (6): EIF1AX SF3B1 CYSLTR2 BAP1 GNAQ GNA11
Column: 12859_2024_5707_MOESM4_ESM.xlsx-UVM-Genes

Paper: PMC10916024
